Paper: PMC2888867
Gene lists read by software from the paper's tables and supplementary files (Rummagene). Names were converted to human gene symbols, whatever the organism studied; row order is not kept.

Column: v1.xml-Table_1-SampleID
Genes (14): ADCY4, ADCY5, ADCY2, ADCY8, MAGEC1, SYCP1, MAGEC2, ADCY1, BRDT, CAGE1, ADCY3, ADCY6, ADCY7, ADCY9

Column: v1.xml-Table_2-Gene_Symbol
Genes (97): NPY2R, PPP1R9A, CHST6, DTNA, GFAP, SSPN, ECM2, TNC, MASP1, SKAP2, RELL1, PALLD, ANTXR1, PDPN, RNASE4, GBP1, C4A, CYP21A2, ANXA2, AEBP1, COLEC12, ORC5, AHNAK, RFX4, CD109, GNG12, SLC25A27, SAMD4A, GFM2, PARD3B, ARRDC4, KLK7, EMP1, PPP3R1, SLC1A2, GHITM, LMBR1, SLC9A9, GALNT15, RXFP1, CNKSR2, API5, SRPX, ARL6, KCNIP2, ERBIN, FGG, LIMK2, FH, DNAJB4, PTPN5, RLIG1, SERPINA3, S100A10, ANXA1, GMPR, CP, CCDC80, PTH2R, NMB, MAML2, RAB13, VIM, SLC47A2, WWTR1, DNAJA4, NCKAP1, CHI3L2, BBOX1, CD44, SPARC, DCLK1, SLC4A4, PRRX1, HSPB8, DNAJC12, ITGB4, PLCE1, TSC22D2, SNRNP27, GYG2, FABP5, ANGPT1, APLNR, PWWP3B, CHRM3, S1PR3, LGALS8, ANO6, MAOB, PLAAT4, C3, ATG5, VCAM1, CFI, BCL6, ETNK1

Column: v1.xml-Table_4-Gene_symbol
Genes (78): FAS, TGFB2, CLEC7A, ITPKB, HLA-C, UACA, IL1R1, IFI16, C3, SYK, ANXA1, ZFP36, CSF1, C1S, IFITM3, IRF8, HLA-E, CD81, GEM, AIF1, TNFRSF1A, PXDN, TIMP1, MYD88, IFITM2, C1R, SPON2, CASP8, IL6R, ALOX5, PAG1, OLR1, SCIN, HLA-DPA1, KLF6, CFI, S100B, SERPINA3, LMO2, CD74, TPST1, TAPBPL, TGFB1, GBP3, NMI, GBP1, F11R, PARP4, MASP1, CXCL2, FYN, F3, CCL2, TWSG1, HLA-F, BCL6, HLA-DOA, CDKN1A, ITGA6, HLA-DQA1, COLEC12, GBP2, ST6GAL1, PTX3, ERBB2, C5, C4A, FCGRT, ADRB2, SERPING1, CLU, HLA-DRA, TMX1, HLA-DRB1, BMPR1B, IRF1, S1PR3, LTF

Column: v1.xml-Table_5-Gene_symbol
Genes (58): SPON2, BMPR1B, CD151, CD84, AEBP1, LAMA4, LAMB2, TNC, LGALS3BP, EMILIN1, SOX9, CD58, ITGB4, ITGB1, VCAM1, PCDHB14, PXN, PPFIA1, ADGRG1, LPP, VANGL2, ERBIN, CD99, ECM2, ITGB5, CD44, HES1, DDR2, FERMT2, SRPX, F11R, THBS2, COL4A6, RGMA, BCL6, TGFB1I1, IGDCC4, SYK, ANOS1, ITGA6, OLR1, TRIP6, CX3CR1, RAB13, CD300A, DSC2, COL6A2, VCAN, SELPLG, PCDHB7, DDR1, SORBS1, DST, SSPN, NINJ1, ITGA7, PAPLN, COL21A1

Column: v1.xml-Table_6-Gene_symbol
Genes (65): SCN2B, SNCA, CADPS, GABRA2, NAALAD2, KCNK1, CACNB2, GAD1, SYN2, GRIN2A, SLC25A4, YWHAH, DLGAP1, PRKN, PI4KA, GRIA4, KCTD4, CLCN4, DRD1, AKAP5, GRM8, KCNMB2, KCNJ4, GABRA5, HTR2C, GLRB, RIMS1, GABRG2, KCNIP2, KCTD6, VDAC1, GRIK2, SLC1A1, HPRT1, BHLHE40, CNGB1, KCNC4, RAB14, GRM7, KCNJ3, GABARAPL1, KCNJ9, UBA52, KCNB2, CNTN4, SYN1, HTR1E, GLUL, SLC1A2, GPR176, GABRB3, KCNH5, ITPR1, CLIC5, KCNIP4, CACNB4, CAMK4, BTBD10, KCNK2, BLOC1S6, KCNAB1, SNAP25, RASGRF1, MAPK1, VDAC3
